Paper: PMC8542851
Source: Rummagene, which extracts columns of genes from supplementary tables. Genes are given as human symbols even where the study used another organism, and not in the table's order.

Column: fonc-11-753842.nxml--Case_no
Caption: and one was of uncertain efficacy; however, the duration of response varied widely ( **Table 2**)  Clinical characteristics of hematological neoplasms patients with PCM1-JAK2 rearrangement treated with ruxolitinib in the literatureA1B2C3D4E5F6F7F8F9F10F11F12G13
Genes (10): ARHGEF15, ATP5PF, C3, F10, F11, F12, F7, F8, F9, PLEKHM1
